Gene lists read by software from the paper's tables and supplementary files (Rummagene). Names were converted to human gene symbols, whatever the organism studied; row order is not kept.

Genes (7): IFIT5, IRF3, TPP1, MGST3, THBS1, SDHB, STX7
Column: fmicb-07-00463.nxml--Gene_symbol
Caption: deposited in GenBank using Lasergene sequence analysis software (DNAStar, Inc., Madison, WI, USA; Table **2**)  Primers for qRT-CR analysis of 10 differentially expressed genesMGST3THBS1STX7NDVFATPP1SDHBIRF3IFIT5VLDLHSPG

Paper: PMC4815560
